Gene lists read by software from the paper's tables and supplementary files (Rummagene). Names were converted to human gene symbols, whatever the organism studied; row order is not kept.

Genes (9): ATP5PF, CD1A, CD1C, CD1D, F2, F3, F5, F7, F8
Column: 12870_2018_1285_MOESM1_ESM.xlsx-S3-Unnamed_1
Caption: Whole genome re-sequencing of ‘MPK-**1**  Table S1. Raw data status of whole genome re-sequencing of ‘MPK-1’. Table S2. Primer sequences used for fine mapping. Table S3. Primer sequences used for primer walking of the insertion in the Solyc01g093960 gene. Table S4. Primer sequences used for quantitative RT-PCR analysis of the Solyc01g093960 gene. Table S5. The information of SNPs used in QTL analysis in this study. Table S6. The information of SNPs for fine mapping of Pat-k in this study. Figure S1. Amplification products produced by the primers of 093960_fwd and 093960_rev. (XLSX 136 kb)

Paper: PMC5921562
